Paper: PMC4257089
Gene lists read by software from the paper's tables and supplementary files (Rummagene). Names were converted to human gene symbols, whatever the organism studied; row order is not kept.

Column: fimmu-05-00599.nxml--External_stimulus
Caption: optimized for each in silico experiment based on immunocompetent versus immunocompromised (diseased) settings [Table **1**]  A summary of the experimental conditions simulatedAlpha_13LGalphaS_LAPCCGCECMGP130IFNBIFNGIFNGR1IFNGR2IL10IL10RAIL10RBIL12IL15IL15RAIL18IL21IL22IL23IL27IL27RAIL2IL2RBIL4IL6IL6RAIL9TGFB
Genes (23): IL4 IFNG IL2 IL10RA TGFB1 IL15 IFNB1 IL10RB IL6 IL22 IFNGR2 APC MMRN1 IL2RB IL9 IFNGR1 IL10 IL6R IL27 IL15RA IL27RA IL21 IL18
